Paper: PMC11632782
Gene lists read by software from the paper's tables and supplementary files (Rummagene). Names were converted to human gene symbols, whatever the organism studied; row order is not kept.

Column: IPHB_62_2330609.nxml-Table_4-Target
Genes (11): VEGFA, MAPK3, INS, TNF, EGF, GAPDH, STAT3, ALB, IL1B, AKT1, IL6
